Source: Rummagene, which extracts columns of genes from supplementary tables. Genes are given as human symbols even where the study used another organism, and not in the table's order.

Genes (644): AARS1, ACAA2, ACAT1, ACO2, ACTN1, ADARB1, ADARB2, ADAT1, ADD1, AEN, AFDN, AFF1, AFF3, AGFG1, AHCTF1, AHCY, AHNAK2, AICDA, AIMP2, AKAP7, ALDH16A1, ALDH2, ALKBH8, ANG, ANKFY1, ANLN, ANXA1, ANXA2, ANXA3, ANXA4, AP1B1, AP2B1, AP3B1, APOBEC3A, APOBEC3B, APOBEC3F, APOBEC3H, ARF4, ARFGEF1, ARHGEF1, ARHGEF2, ARHGEF28, ARID4B, ARK2N, ARL11, ARL4C, ARL5A, ASNS, ASPH, ASXL2, ATM, ATP13A1, ATP13A3, ATP1A1, ATP5F1A, ATP6V1A, ATXN1, BAG3, BAIAP2, BARD1, BASP1, BCL2L2-PABPN1, BCL6, BLM, BNC2, BOD1L1, BOP1, BRPF1, BTN3A3, BZW1, CALM3, CALR, CALU, CAMSAP2, CAP1, CAPG, CARS2, CCDC47, CCNT1, CDC42BPB, CDC6, CDKN2AIP, CENPF, CEP131, CEP170, CEPT1, CHD3, CHD7, CHD9, CHLSN, CKAP2, CKAP4, CLASRP, CLINT1, CLK1, CNDP2, CNOT6, CNOT6L, CNP, COPB2, COPG1, CORO1B, CORO1C, CPEB1, CPEB4, CRACR2A, CTIF, CTNNA1, CTNND1, CTTN, CYB5R3, CYFIP1, CYFIP2, DAP, DAPK1, DAZL, DBN1, DBNL, DCP1B, DCPS, DDX3X, DDX5, DDX60L, DGCR8, DHX35, DIAPH1, DIMT1, DIP2B, DIS3L2, DNAAF2, DNASE1L1, DNASE1L3, DNMBP, DNMT1, DPYD, DPYSL2, DQX1, DSC1, DSP, DST, DUS2, DUSP23, DYNLL1, DZIP3, ECHS1, EEF2, EFHD2, EHD3, EIF1B, EIF2AK1, EIF2AK3, EIF2S2, EIF4E3, EIF4EBP1, EIF4EBP2, EIF4G3, EIF5A, EIF5A2, ELOA, ENAH, ENDOV, EPB41L2, EPPK1, ERAL1, ERCC6L2, ERP44, ESPL1, ESYT1, ETFA, ETFBKMT, ETHE1, EXOSC4, EXOSC5, EZR, FANCD2, FARSA, FASTKD4, FBH1, FCHO1, FEN1, FH, FLNA, FNBP1L, FNDC3B, FSBP, FSCN1, FYCO1, G3BP2, GAB2, GALNT2, GATB, GATM, GCC2, GDI2, GEMIN7, GFI1, GIMAP1, GIMAP1-GIMAP5, GIMAP2, GIMAP4, GIMAP5, GIMAP6, GIMAP7, GIMAP8, GPANK1, GPATCH11, GRB2, GRWD1, GSPT2, GTF3C1, HABP4, HACD3, HADH, HDLBP, HENMT1, HK2, HMGB3, HNRNPLL, HSP90AA1, HSP90B1, HSPA1B, HSPA4, HYOU1, IDH1, IFI16, IFIH1, IFIT1, IFIT1B, IFIT2, IFIT3, IGF2BP2, IGF2BP3, INF2, INO80, INPP5K, IQGAP2, ISG20, JAKMIP1, JMJD1C, JMJD6, JUP, KCNN4, KCTD12, KDM1B, KHDRBS2, KIAA1671, KIDINS220, KIF11, KIF1C, KIF23, KIF2A, KIFC1, KNTC1, L1CAM, LAMA5, LAP3, LARP1B, LARP4, LASP1, LCP1, LDHB, LGALS3, LIMA1, LIMD1, LLGL1, LMAN1, LMNA, LMO7, LRP1, LRRC59, LSM10, LSM2, LSM7, LTA4H, LUZP1, LYAR, MACF1, MACROH2A1, MACROH2A2, MAGED2, MANF, MAP1A, MAP2, MAP7D1, MAPK10, MARCKS, MARCKSL1, MAZ, MBD4, MBNL1, MCM2, MCM5, MCTS1, MED15, MFN1, MGME1, MORC2, MOV10, MPG, MPHOSPH6, MRAS, MRM2, MSN, MTDH, MTERF2, MTG1, MTHFD1, MTHFD1L, MTRF1, MVP, MYH10, MYH9, MYO1B, MYO1E, MYO5A, MYO6, MYOF, N4BP1, NAE1, NAP1L4, NBPF10, NCAPG, NCOA5, NDC1, NDRG1, NDRG2, NHERF1, NKTR, NLE1, NLN, NME1, NOA1, NOC3L, NOMO1, NOP10, NOSIP, NSF, NSUN4, NSUN7, NUAK2, NUCKS1, NUDT16, NUFIP2, NUGGC, NUMB, NUP88, NUSAP1, OAS1, OASL, OCRL, OTUD7B, PABPC1L, PABPC4, PAICS, PAPOLA, PAPSS1, PARP1, PARP11, PARP14, PARP15, PARP16, PARP3, PARP8, PATL2, PCBP3, PCBP4, PCNT, PCSK1N, PDCD6IP, PDIA4, PDIA6, PDLIM1, PDLIM7, PEBP1, PEG10, PELP1, PFN2, PGD, PHF6, PIGR, PLA2G4A, PLAGL1, PLCG1, PLD6, PLEKHA5, PLIN3, PNKD, POF1B, POLD2, POLR1F, POLR2K, PPARGC1B, PPIB, PPIF, PPP1CC, PPP1R12A, PPP1R18, PPP6R1, PRDM4, PRDX1, PRDX5, PREB, PRMT1, PRMT2, PRMT5, PRPF38B, PSMC5, PSTK, PTK2, PTPN1, PTPRG, PTRH1, PURB, PUS1, PXN, PYGL, QRSL1, QTRT2, R3HDM4, RAB18, RAB22A, RAB30, RAB33A, RAB34, RAB36, RAB37, RAB3GAP1, RAB9A, RADX, RANBP10, RANGAP1, RAP1GAP2, RBBP4, RBFA, RBM15, RBM43, RBM47, RBM4B, RBMS1, RBMXL1, RCC2, RDM1, RECQL4, RECQL5, REPIN1, RFC2, RFC3, RIOK3, RNASE4, RNASE6, RNASEH2B, RNASEK, RNASET2, RNF213, RNF214, RNGTT, RNH1, RP9, RPL18A, RPL8, RPN1, RPN2, RPP25, RPP38, RPRD2, RPS11, RPTOR, RPUSD1, RRBP1, RRM2, RRP1B, RYBP, S100A4, S100A8, S100A9, SACM1L, SALL2, SAMD4A, SAMHD1, SAR1A, SARDH, SBDS, SBF1, SCAF4, SEC23B, SEC61A1, SEC61B, SEC62, SEC63, SECISBP2L, SERPINB6, SERPINH1, SETD1B, SETD7, SH3KBP1, SHMT2, SIDT2, SLC25A5, SLC25A6, SLC45A4, SLK, SMAD2, SMAD7, SMCHD1, SMG6, SMG9, SMPD2, SNAI3, SND1, SNRNP25, SNTB2, SPATS2, SPCS2, SPPL2B, SPTAN1, SRP54, SRP72, SRRT, SRSF7, SSR1, STAT1, STIM1, STN1, STRBP, STT3A, STXBP1, SUB1, SUN1, SVIL, SYNE1, SYNE2, SYNJ1, TAB2, TACO1, TAF15, TAGLN, TAGLN2, TALDO1, TBC1D4, TBCD, TBL2, TCAF1, TCEA1, TDP2, TDRD7, TDRD9, TDRKH, TECR, TELO2, TENT4B, TENT5C, TEP1, TFRC, TGS1, THG1L, THUMPD1, TIMELESS, TIPARP, TKT, TLE3, TLR3, TLR7, TLR8, TMA16, TMED10, TMEM131, TMEM131L, TMSB4X, TMT1A, TNPO2, TNRC6C, TNS1, TOB2, TOE1, TOM1, TOMM34, TOR4A, TPD52, TPP2, TRIM25, TRIM33, TRIO, TRIP6, TRMT11, TRMT1L, TRPT1, TSEN54, TSLIG3A, TSLIG3B, TST, TUBB6, TUBGCP3, TXNDC5, TYW1, TYW3, UBA1, UBE2O, ULK1, USB1, USO1, USP36, UTP3, UTP6, VARS1, VCP, WARS1, WDFY3, WDR1, WDR18, WNK1, YWHAE, YWHAG, YWHAQ, ZBP1, ZBTB14, ZBTB20, ZBTB24, ZBTB32, ZBTB35, ZBTB44, ZBTB49, ZC3H12D, ZC3HAV1, ZCCHC14, ZCCHC7, ZFP1, ZFP36L2, ZFR2, ZNF318, ZNF319, ZNF385A, ZNF418, ZNF593, ZNF600, ZNF683, ZNF706, ZNF768, ZNF772, ZNF804A, ZNF808, ZNF860, ZNF888, ZNFX1, ZYX
Column: Table_2.xlsx-B_vs_CD8_RNA-Gene_name
Caption: subsets at the RNA and protein level, respectively ( Supplementary Figures 2A, B and **Supplementary Table 2**)  Click here for additional data file

Genes (68): AFDN, AFF1, ANK3, APOBEC3C, APOBEC3G, ARHGEF28, BNC2, BZW1, CAPG, CAVIN1, CORO1B, DBN1, DGCR8, DIP2B, DRC9, EFHD2, EGLN3, EIF4G3, FABP5, FHIT, G6PD, GTF3C1, HENMT1, IFI44L, INF2, INPPL1, KIAA1671, LIMS1, MED15, MSN, MYO6, NAA50, PARP8, PATL2, PDLIM1, PLD6, PLEC, PLIN3, PLOD1, PPP1R18, PPP6R1, PTPN12, R3HDM4, RAB11A, RAB33B, RAB37, RBMS3, RCC2, RNASET2, RNF214, SARDH, SETD7, SHMT2, SRRT, STARD9, SUN1, TACO1, THOC3, TSEN54, TSLIG3C, USP10, YBX3, ZBTB16, ZC3H12D, ZEB2, ZFP36, ZNF524, ZNF683
Column: Table_2.xlsx-CD8_vs_CD4_RNA-Gene_name
Caption: subsets at the RNA and protein level, respectively ( Supplementary Figures 2A, B and **Supplementary Table 2**)  Click here for additional data file

Genes (45): ADAR, AGO2, ANXA1, ARHGEF1, BAG3, BASP1, DBN1, DBNL, DIAPH1, DPYD, EIF4E3, EML4, ENDOG, ESYT1, ETHE1, GATM, GIMAP1, GIMAP1-GIMAP5, GIMAP2, GIMAP4, GIMAP7, GIMAP8, HNRNPA1, HNRNPLL, LIMA1, LIMD1, MAP7D1, MARCKS, MOV10, NFIC, PARP4, PLCG1, PXN, RAB30, RNASET2, RPL34, SAMHD1, SH3KBP1, SYNE1, SYNE2, TBC1D4, TPD52, YBX3, YWHAG, ZBTB44
Column: Table_2.xlsx-B_vs_CD4_vs_CD8_protein-protein_ID
Caption: subsets at the RNA and protein level, respectively ( Supplementary Figures 2A, B and **Supplementary Table 2**)  Click here for additional data file

Genes (40): ADAR, AGO2, ANXA1, ARHGEF1, BASP1, DBNL, DIAPH1, DPYD, EIF4E3, ENDOG, ESYT1, ETHE1, GATM, GIMAP1, GIMAP1-GIMAP5, GIMAP2, GIMAP4, GIMAP7, GIMAP8, HNRNPA1, HNRNPLL, LIMA1, LIMD1, MAP7D1, MARCKS, MOV10, NFIC, PARP4, PLCG1, PXN, RAB30, RNASET2, RPL34, SAMHD1, SH3KBP1, SYNE1, SYNE2, TPD52, YBX3, YWHAG
Column: Table_2.xlsx-B_vs_CD4_protein-protein_ID
Caption: subsets at the RNA and protein level, respectively ( Supplementary Figures 2A, B and **Supplementary Table 2**)  Click here for additional data file

Genes (24): ADAR, ANXA1, BASP1, DBN1, DIAPH1, DPYD, EIF4E3, ENDOG, ESYT1, GIMAP1, GIMAP1-GIMAP5, GIMAP2, GIMAP4, GIMAP7, GIMAP8, LIMA1, MAP7D1, MARCKS, MOV10, PXN, SAMHD1, SH3KBP1, SYNE1, SYNE2
Column: Table_2.xlsx-B_vs_CD8_protein-protein_ID
Caption: subsets at the RNA and protein level, respectively ( Supplementary Figures 2A, B and **Supplementary Table 2**)  Click here for additional data file

Genes (6): BAG3, DBN1, EML4, TBC1D4, YBX3, ZBTB44
Column: Table_2.xlsx-CD8_vs_CD4_protein-protein_ID
Caption: subsets at the RNA and protein level, respectively ( Supplementary Figures 2A, B and **Supplementary Table 2**)  Click here for additional data file

Genes (772): AARS2, AASDHPPT, ABCC4, ACTN1, ACTN4, ADAT2, ADSL, ADSS2, AEN, AFDN, AFF1, AFF3, AGFG1, AGO2, AGO3, AHCY, AHNAK, AKAP12, AKAP13, AKAP7, ALDOC, ALKBH5, ALYREF, AMPD2, ANGEL1, ANKLE2, ANKZF1, ANP32E, ANXA1, ANXA2, ANXA4, ANXA5, ANXA7, APEX1, APOBEC3C, APOBEC3D, APOBEC3G, APOBEC3H, ARB2A, ARF1, ARF4, ARF5, ARFGAP3, ARHGDIA, ARHGEF12, ARL4A, ARL4C, ARL5B, ARL8A, ASPH, ASPM, ATG9A, ATM, ATP13A3, ATP2A2, ATP5F1B, ATXN1, BARD1, BAZ1A, BAZ2B, BCL6, BCLAF3, BLMH, BRIX1, BRPF1, BTF3, BTN3A3, BZW1, C1orf122, C8orf33, CACYBP, CAD, CADM1, CALR, CAMSAP2, CAPG, CAPN1, CAPN2, CAPRIN2, CAPZA1, CARS2, CCDC12, CCDC9B, CCT2, CCT6A, CD58, CDC42BPB, CDC5L, CDC73, CDK11B, CDK12, CDKN2A, CEBPZ, CENPE, CEP128, CEP131, CEP250, CGAS, CHD7, CKAP2, CKAP4, CLASRP, CLIC1, CLP1, CLTB, CMSS1, CNDP2, CNN3, CNOT6L, COASY, COPS3, CORO7, CPEB2, CPEB3, CPEB4, CPSF6, CPSF7, CRIPT, CSNK1D, CSTF1, CSTF2, CSTF2T, CTIF, CTNNA1, CWC15, CWF19L2, CYFIP1, CYFIP2, DAPK2, DAZAP1, DBN1, DBNL, DCP1B, DCP2, DDX17, DDX19B, DDX21, DDX24, DDX31, DDX3X, DDX3Y, DDX55, DEK, DHX29, DHX32, DHX58, DIAPH1, DIDO1, DIP2B, DIS3L, DLAT, DLG1, DNAAF2, DNAJA1, DNAJC1, DNAJC9, DNASE1, DNTTIP2, DSC1, DTD1, DUS1L, DUS2, DYNC1LI1, EED, EEF1A2, EEF1B2, EEF1G, EEF2, EFHD2, EGLN2, EHD1, EHD3, EHD4, EIF1AY, EIF2AK1, EIF2D, EIF2S3, EIF3A, EIF3H, EIF3L, EIF4B, EIF4E3, EIF4EBP1, EIF4EBP3, EIF4G3, ELAVL3, ELOA, EMG1, EML4, ENDOD1, EP400, EPS15, ERH, ERI3, ERMP1, ERN1, ERP44, ESPL1, ETF1, ETFBKMT, ETHE1, EXD2, EXD3, EXOSC5, EZH2, EZR, FABP5, FAM120C, FAM50A, FARSB, FASTKD4, FAU, FBH1, FHIT, FHOD1, FKBP3, FLNA, FLNB, FN1, FNDC3A, FRA10AC1, FRMPD3, FTH1, FUS, FYCO1, GAB2, GADD45B, GANAB, GAPDH, GCLM, GEMIN7, GFI1, GFM2, GFPT1, GIMAP1, GIMAP5, GIMAP6, GIMAP8, GNL3L, GOLGA2, GOLGB1, GPATCH2, GSPT1, GTF2B, GTF3A, GTF3C4, GTPBP6, H1-0, HADH, HDGF, HDGFL3, HEATR6, HELLS, HELZ2, HEMK1, HEMK2, HERC5, HMGB1, HMGB2, HMGB3, HNRNPA0, HNRNPF, HNRNPLL, HNRNPUL1, HSPA4, HSPA6, HSPA8, HYOU1, IARS1, IFI16, IFIT5, IMPDH2, INF2, INPP5A, INPP5D, INTS3, IQGAP1, IQGAP2, ISG20, ISG20L2, JAKMIP1, JMJD1C, JMJD6, KIF13B, KIF2A, KIF5B, KPNA2, KPNB1, KRT18, KTN1, LAP3, LARP1B, LCP1, LDHA, LDHB, LEO1, LGALS1, LGALS3, LIG1, LIG3, LLPH, LMAN1, LMNA, LMNB1, LMO7, LRBA, LRP1, LRRC59, LRRFIP1, LRRFIP2, LSM1, LSM14B, LTA4H, LUC7L3, LUZP1, LYAR, MACF1, MAGOH, MALSU1, MAPKBP1, MARCKS, MARCKSL1, MBD2, MCCC1, MCM6, MCM7, MDH2, MECP2, METTL3, MEX3C, MEX3D, MGME1, MKI67, MMS19, MORC2, MRE11, MRRF, MRTFA, MRTO4, MSL3, MTA2, MTERF2, MTERF4, MTG1, MTHFSD, MTRF1, MTRF1L, MTRFR, MYBBP1A, MYL6, MYO5A, MYO6, NAA50, NABP2, NACA, NAP1L4, NAT10, NCAPH, NCBP3, NDRG1, NDRG2, NDUFAF5, NF1, NGRN, NHERF1, NIN, NLE1, NLN, NOC3L, NONO, NOP58, NOSIP, NPM1, NPM3, NQO1, NR3C1, NSUN5, NUAK1, NUAK2, NUDT21, NUGGC, NUP155, NUP160, NUP210, NUP50, NUSAP1, NXT1, OASL, OCRL, OGDH, OTUB1, OTUD7B, P4HB, PABPC1, PABPC3, PACS1, PAICS, PAIP1, PAN2, PARP8, PATL1, PATL2, PATZ1, PCNT, PDCD4, PDHB, PDLIM1, PEG10, PELO, PFAS, PFDN2, PGK1, PHGDH, PIEZO1, PIWIL4, PLAA, PLD6, PLEKHA5, PLIN3, PNPT1, POLD2, POLR1D, POLR2I, POLR2J2, POLR2J3, POLR2K, PPA1, PPAN, PPFIA1, PPIE, PPIG, PPP1CB, PPP1CC, PPP1R12A, PPP2R2A, PRC1, PRDX6, PRKAR2A, PRMT2, PRPF3, PRPF38A, PRPF40B, PRR3, PSMA1, PSMA7, PSMC1, PSMD11, PSMD7, PSME4, PTCD2, PTGES3, PTK2, PTPN12, PTPRJ, PTRHD1, PURB, PUS10, PXN, PYGB, QRSL1, QTRT1, R3HCC1L, R3HDM4, RAB11A, RAB1A, RAB2A, RAB2B, RAB33B, RAB39B, RAB9A, RABL2A, RABL2B, RACK1, RALY, RAMAC, RAN, RANBP6, RANGAP1, RAP1GAP2, RAP1GDS1, RAVER2, RBM11, RBM14, RBM15, RBM18, RBM19, RBM26, RBM44, RBM5, RC3H2, RDX, RECQL4, RECQL5, REPIN1, RHEB, RIOK1, RIOK2, RNASEH2B, RNASEK, RNASEL, RNF113A, RNF20, RNPC3, RPAP1, RPL10, RPL10A, RPL11, RPL12, RPL13, RPL14, RPL17, RPL17-C18orf32, RPL18, RPL18A, RPL19, RPL22, RPL23, RPL23A, RPL24, RPL26, RPL27A, RPL28, RPL29, RPL3, RPL30, RPL31, RPL32, RPL34, RPL35, RPL35A, RPL36, RPL36A, RPL36A-HNRNPH2, RPL36AL, RPL37, RPL37A, RPL38, RPL39, RPL4, RPL5, RPL6, RPL7, RPLP1, RPLP2, RPRD1A, RPS11, RPS12, RPS13, RPS14, RPS15A, RPS16, RPS17, RPS19, RPS19BP1, RPS21, RPS23, RPS24, RPS25, RPS27, RPS27A, RPS28, RPS3A, RPS4X, RPS4Y1, RPS5, RPS6, RPS7, RPS8, RPS9, RPTOR, RPUSD2, RPUSD4, RRBP1, RRM2, RSL1D1, RSRC1, S100A4, S100A9, SACK1D, SACK1G, SACK1H, SACM1L, SAMD4A, SARDH, SARNP, SBNO2, SCYL2, SEC22B, SEC61A1, SEC61B, SECISBP2, SERPINB6, SETD2, SETD7, SF3B3, SF3B5, SIN3A, SKIC8, SLBP, SLC12A2, SLC25A11, SLC25A5, SLK, SLU7, SMAD5, SMAD7, SMAP1, SMARCA4, SMARCC1, SMC4, SMCHD1, SMG8, SMNDC1, SNAI3, SNAPC2, SNRNP200, SNRNP35, SNRNP70, SNRPB, SNRPB2, SNRPG, SNRPN, SNTB2, SNU13, SPOUT1, SPPL2B, SQSTM1, SRA1, SRP14, SRP19, SRP54, SRP9, SRPK1, SRRM3, SRSF1, SRSF2, SRSF7, ST13, STARD9, STAU1, STIP1, STMN1, STRBP, SUB1, SUN1, SURF2, SYNJ2, TAB2, TARBP1, TARDBP, TBCA, TBCD, TCAF1, TCP1, TENT5C, TESC, TFB1M, TFIP11, TFRC, THOC2, TIA1, TIPARP, TJP2, TMED10, TMEM131L, TNS1, TOM1, TOP2A, TOPBP1, TPD52, TPT1, TPX2, TRAP1, TRDMT1, TRIM26, TRIM56, TRIO, TRIP12, TRMT10B, TRMT11, TRMT13, TRMT5, TRMT61A, TSEN2, TSEN54, TSLIG3A, TTN, TUBA1C, TUBA4A, TUBB4B, TUBGCP6, TUFM, TUT1, TUT7, TXN, UBA52, UBC, UBR5, UBTF, UHRF1, ULK1, UNK, UNKL, USB1, USP39, USP8, UTP11, UTP3, UTRN, VAMP7, VAPA, VASP, VCL, VDAC1, VIM, WDR3, WDR4, WDR6, WDR75, XRCC6, YAF2, YARS1, YBX1, YRDC, YTHDF1, YWHAB, YWHAH, YWHAQ, YWHAZ, ZBP1, ZBTB16, ZBTB32, ZBTB40, ZBTB47, ZBTB49, ZC3H12A, ZC3H12B, ZC3H12C, ZC3H18, ZC3H7B, ZC3H8, ZC3HC1, ZCCHC14, ZCCHC2, ZCCHC24, ZCCHC3, ZCRB1, ZEB2, ZFP36, ZFP36L2, ZFPM1, ZMAT1, ZMPSTE24, ZMYM3, ZMYND8, ZNF185, ZNF267, ZNF320, ZNF408, ZNF473, ZNF526, ZNF550, ZNF574, ZNF587B, ZNF598, ZNF600, ZNF668, ZNF683, ZNF687, ZNF888, ZRANB3, ZYX
Column: Table_4.xlsx-CD4_T_cell_subsets_RNA-Gene_name
Caption: Tem at RNA (n=774), and at protein level (n=115; Supplementary Figures 4A, B and **Supplementary Table 4**)  Click here for additional data file

Genes (524): AARS2, AASDHPPT, ABCC4, ACTN1, ADAT2, ADSS2, AEN, AFDN, AFF1, AFF3, AGFG1, AGO3, AKAP12, AKAP7, ALDOC, ALKBH5, AMPD2, ANGEL1, ANKLE2, ANKZF1, ANP32E, ANXA2, ANXA7, APOBEC3H, ARB2A, ARF1, ARF4, ARF5, ARFGAP3, ARHGDIA, ARL4C, ARL5B, ARL8A, ASPM, ATM, ATP13A3, ATP2A2, ATP5F1B, ATXN1, BARD1, BAZ1A, BAZ2B, BCL6, BCLAF3, BLMH, BRIX1, BTF3, BTN3A3, C1orf122, CAD, CADM1, CALR, CAPG, CAPN1, CAPRIN2, CAPZA1, CCDC12, CCDC9B, CCT2, CCT6A, CD58, CDC42BPB, CDK12, CDKN2A, CEBPZ, CENPE, CEP128, CEP131, CEP250, CGAS, CKAP4, CLIC1, CLP1, CLTB, CMSS1, CNDP2, CNN3, CNOT6L, COASY, COPS3, CORO7, CPEB4, CRIPT, CSNK1D, CSTF1, CSTF2, CTNNA1, CWC15, CWF19L2, DBN1, DCP2, DDX17, DDX21, DDX24, DDX3X, DDX3Y, DDX55, DEK, DHX29, DIAPH1, DIDO1, DIS3L, DLG1, DNAAF2, DNAJC1, DNASE1, DNTTIP2, DSC1, DUS2, DYNC1LI1, EED, EEF1A2, EFHD2, EGLN2, EHD3, EHD4, EIF1AY, EIF2AK1, EIF2D, EIF3A, EIF4E3, ELAVL3, ELOA, EML4, ENDOD1, EPS15, ERH, ERI3, ERN1, ERP44, ESPL1, ETFBKMT, ETHE1, EXD2, EXD3, EZR, FAM50A, FARSB, FAU, FLNA, FLNB, FNDC3A, FRA10AC1, FTH1, FUS, FYCO1, GAB2, GANAB, GAPDH, GFM2, GFPT1, GIMAP6, GNL3L, GOLGB1, GPATCH2, GSPT1, GTF2B, GTF3A, GTF3C4, HDGFL3, HEATR6, HELLS, HELZ2, HEMK1, HEMK2, HERC5, HMGB1, HMGB2, HMGB3, HNRNPA0, HNRNPF, HNRNPLL, HNRNPUL1, HSPA4, IFI16, IFIT5, IMPDH2, INF2, INPP5D, INTS3, IQGAP1, IQGAP2, ISG20, JMJD1C, JMJD6, KIF5B, KPNA2, KRT18, KTN1, LAP3, LCP1, LDHA, LEO1, LGALS1, LGALS3, LIG1, LIG3, LLPH, LMAN1, LMNA, LMNB1, LMO7, LRP1, LRRC59, LRRFIP1, LRRFIP2, LSM1, LSM14B, LTA4H, LUC7L3, LUZP1, MALSU1, MAPKBP1, MARCKS, MARCKSL1, MBD2, MCCC1, MCM6, MDH2, MECP2, METTL3, MEX3C, MRE11, MRTFA, MTA2, MTERF2, MTERF4, MTG1, MTHFSD, MTRF1, MTRF1L, MYL6, MYO5A, NAA50, NABP2, NCAPH, NDRG2, NDUFAF5, NF1, NGRN, NIN, NOC3L, NOP58, NQO1, NR3C1, NUAK2, NUDT21, NUGGC, NUP155, NUP160, NUP210, NXT1, OASL, OCRL, OGDH, OTUB1, P4HB, PABPC1, PABPC3, PAICS, PAIP1, PAN2, PARP8, PATL1, PATL2, PDCD4, PDHB, PELO, PFAS, PFDN2, PGK1, PHGDH, PIWIL4, PLAA, PLEKHA5, PNPT1, POLR1D, POLR2I, POLR2J2, PPA1, PPFIA1, PPIE, PPIG, PPP1CB, PPP1CC, PPP2R2A, PRC1, PRDX6, PRPF3, PRPF38A, PSMA1, PSMC1, PSMD11, PSMD7, PTGES3, PTRHD1, PURB, PXN, PYGB, QTRT1, R3HCC1L, R3HDM4, RAB11A, RAB2B, RAB39B, RAB9A, RABL2A, RABL2B, RALY, RAMAC, RAN, RANBP6, RANGAP1, RAP1GDS1, RBM14, RBM15, RBM18, RBM19, RBM44, RBM5, RC3H2, RDX, RECQL4, REPIN1, RHEB, RIOK1, RIOK2, RNASEH2B, RNASEK, RNASEL, RNF113A, RNF20, RNPC3, RPAP1, RPL10, RPL11, RPL12, RPL14, RPL17, RPL17-C18orf32, RPL23A, RPL24, RPL26, RPL27A, RPL28, RPL29, RPL30, RPL32, RPL34, RPL35, RPL36, RPL36A, RPL36A-HNRNPH2, RPL36AL, RPL37, RPL37A, RPL38, RPL39, RPL4, RPL6, RPLP1, RPS11, RPS15A, RPS16, RPS17, RPS19, RPS19BP1, RPS21, RPS24, RPS25, RPS27, RPS27A, RPS28, RPS4X, RPS4Y1, RPS7, RPTOR, RPUSD2, RPUSD4, RRBP1, RSRC1, S100A4, SACK1D, SACK1G, SAMD4A, SARNP, SBNO2, SCYL2, SEC22B, SEC61B, SECISBP2, SERPINB6, SETD7, SF3B5, SKIC8, SLBP, SLC12A2, SLC25A11, SLC25A5, SLU7, SMAD5, SMAP1, SMARCA4, SMC4, SMCHD1, SMG8, SMNDC1, SNAI3, SNRNP200, SNRNP35, SNRNP70, SNRPB, SNRPB2, SNRPG, SNU13, SPOUT1, SPPL2B, SQSTM1, SRA1, SRP14, SRP19, SRP54, SRP9, SRPK1, SRRM3, SRSF2, STAU1, STMN1, STRBP, SUB1, SURF2, SYNJ2, TAB2, TARBP1, TARDBP, TBCA, TCAF1, TCP1, TENT5C, TESC, TFB1M, TFRC, THOC2, TIA1, TIPARP, TJP2, TMED10, TOM1, TOP2A, TOPBP1, TPT1, TRDMT1, TRIM26, TRIM56, TRIO, TRIP12, TRMT10B, TRMT11, TRMT13, TSEN2, TSEN54, TSLIG3A, TTN, TUBA1C, TUBA4A, TUBB4B, TUBGCP6, TUFM, TUT7, UBA52, UBC, UBR5, UBTF, UHRF1, ULK1, UNK, UNKL, USB1, USP39, USP8, UTP11, UTP3, UTRN, VAMP7, VAPA, VDAC1, VIM, WDR4, WDR75, XRCC6, YBX1, YRDC, YTHDF1, YWHAH, YWHAZ, ZBP1, ZBTB32, ZBTB40, ZBTB47, ZC3H12A, ZC3H12B, ZC3H18, ZCCHC2, ZCCHC24, ZCCHC3, ZCRB1, ZFP36, ZFP36L2, ZFPM1, ZMAT1, ZMPSTE24, ZMYND8, ZNF185, ZNF267, ZNF320, ZNF408, ZNF473, ZNF574, ZNF587B, ZNF598, ZNF668, ZNF687, ZRANB3, ZYX
Column: Table_4.xlsx-CD4_Tcm_vs_Tnaive_RNA-Gene_name
Caption: Tem at RNA (n=774), and at protein level (n=115; Supplementary Figures 4A, B and **Supplementary Table 4**)  Click here for additional data file

Genes (467): AARS2, ACTN1, ACTN4, AFDN, AFF3, AGO2, AHCY, AHNAK, AKAP13, ALKBH5, ALYREF, AMPD2, ANKZF1, ANXA1, ANXA2, ANXA4, ANXA5, ANXA7, APEX1, APOBEC3C, APOBEC3D, APOBEC3G, APOBEC3H, ARF1, ARF5, ARFGAP3, ARHGDIA, ARHGEF12, ARL4A, ARL4C, ARL8A, ASPH, ASPM, ATG9A, ATM, ATP5F1B, ATXN1, BARD1, BAZ2B, BRPF1, BZW1, C1orf122, C8orf33, CACYBP, CAD, CADM1, CAMSAP2, CAPG, CAPN1, CAPN2, CAPZA1, CARS2, CCDC12, CCT6A, CD58, CDC5L, CDC73, CDK11B, CDKN2A, CEBPZ, CENPE, CEP128, CGAS, CHD7, CKAP2, CLIC1, CLP1, CNDP2, CNN3, COPS3, CORO7, CPEB2, CPEB3, CPEB4, CPSF6, CPSF7, CSNK1D, CSTF2T, CTIF, CTNNA1, CWC15, CYFIP1, CYFIP2, DAPK2, DAZAP1, DBNL, DCP1B, DCP2, DDX17, DDX19B, DEK, DHX32, DHX58, DIAPH1, DIP2B, DLAT, DNAAF2, DNAJA1, DNAJC1, DNAJC9, DNTTIP2, DSC1, DTD1, DUS2, DYNC1LI1, EED, EEF1A2, EEF1G, EFHD2, EGLN2, EHD1, EIF2D, EIF2S3, EIF3A, EIF4B, EIF4E3, EIF4EBP1, EIF4EBP3, EIF4G3, ELOA, EMG1, EML4, ENDOD1, EP400, EPS15, ERI3, ERN1, ERP44, ESPL1, ETF1, EXOSC5, EZH2, EZR, FABP5, FAM120C, FAM50A, FARSB, FASTKD4, FBH1, FHIT, FHOD1, FKBP3, FLNA, FLNB, FN1, FRA10AC1, FRMPD3, FTH1, FYCO1, GAB2, GADD45B, GANAB, GAPDH, GCLM, GEMIN7, GFI1, GFM2, GFPT1, GIMAP1, GIMAP5, GIMAP8, GNL3L, GOLGA2, GOLGB1, GSPT1, GTPBP6, H1-0, HADH, HDGF, HDGFL3, HEATR6, HELLS, HEMK1, HMGB1, HMGB2, HMGB3, HNRNPLL, HNRNPUL1, HYOU1, IARS1, IMPDH2, INF2, INPP5A, INPP5D, IQGAP1, IQGAP2, ISG20L2, JAKMIP1, JMJD1C, JMJD6, KIF13B, KIF2A, KIF5B, KPNA2, KRT18, LARP1B, LCP1, LDHA, LDHB, LGALS1, LGALS3, LIG1, LIG3, LMNA, LMNB1, LMO7, LRBA, LRRC59, LRRFIP1, LRRFIP2, LSM1, LUZP1, LYAR, MACF1, MAGOH, MARCKS, MARCKSL1, MCM7, MECP2, METTL3, MEX3C, MEX3D, MGME1, MKI67, MMS19, MORC2, MRRF, MRTO4, MSL3, MTERF4, MTHFSD, MTRF1L, MTRFR, MYBBP1A, MYL6, MYO5A, MYO6, NAA50, NABP2, NAP1L4, NAT10, NCAPH, NCBP3, NDRG1, NDUFAF5, NF1, NIN, NLE1, NLN, NONO, NOP58, NOSIP, NPM3, NR3C1, NSUN5, NUAK1, NUAK2, NUGGC, NUP160, NUSAP1, NXT1, OASL, OCRL, OGDH, OTUD7B, P4HB, PACS1, PAICS, PAN2, PARP8, PATL1, PATZ1, PCNT, PDLIM1, PEG10, PELO, PFAS, PFDN2, PGK1, PHGDH, PIEZO1, PIWIL4, PLD6, PLEKHA5, POLD2, POLR2J3, POLR2K, PPAN, PPIE, PPP1CB, PPP1R12A, PRC1, PRKAR2A, PRMT2, PRPF3, PRPF40B, PRR3, PSMA7, PSME4, PTCD2, PTK2, PTPN12, PTPRJ, PUS10, PYGB, QRSL1, QTRT1, RAB1A, RAB2A, RAB2B, RAB33B, RAB9A, RABL2A, RABL2B, RAMAC, RANBP6, RAP1GAP2, RAP1GDS1, RAVER2, RBM11, RBM15, RBM18, RBM26, RBM44, RDX, RECQL5, REPIN1, RHEB, RIOK2, RNF113A, RPAP1, RPL17-C18orf32, RPL36AL, RPRD1A, RPTOR, RRBP1, RRM2, RSL1D1, RSRC1, S100A4, S100A9, SACK1D, SACK1G, SACK1H, SACM1L, SAMD4A, SARDH, SARNP, SEC22B, SEC61A1, SEC61B, SECISBP2, SERPINB6, SETD2, SETD7, SF3B3, SF3B5, SKIC8, SLBP, SLC25A5, SLK, SMAD5, SMAD7, SMAP1, SMC4, SNAI3, SNAPC2, SNRNP35, SNRNP70, SNRPB2, SNRPN, SNTB2, SPPL2B, SQSTM1, SRP19, SRP9, SRRM3, SRSF1, SRSF2, SRSF7, STAU1, STIP1, STMN1, SUB1, SUN1, SURF2, SYNJ2, TARBP1, TCAF1, TENT5C, TESC, TFIP11, TFRC, TIPARP, TMEM131L, TOM1, TOP2A, TOPBP1, TPD52, TPX2, TRAP1, TRDMT1, TRIM26, TRIM56, TRMT5, TRMT61A, TSEN2, TSEN54, TUBA1C, TUBA4A, TUBB4B, TUBGCP6, TUT1, TUT7, TXN, UBC, UBTF, UNK, UNKL, USB1, USP8, UTP11, UTRN, VASP, VIM, WDR3, WDR4, WDR6, YAF2, YARS1, YRDC, YWHAB, YWHAH, YWHAQ, YWHAZ, ZBP1, ZBTB16, ZBTB32, ZBTB47, ZBTB49, ZC3H12A, ZC3H12B, ZC3H12C, ZC3H18, ZC3H7B, ZC3H8, ZC3HC1, ZCCHC24, ZCRB1, ZEB2, ZFP36, ZFP36L2, ZFPM1, ZMPSTE24, ZMYM3, ZMYND8, ZNF185, ZNF267, ZNF320, ZNF408, ZNF526, ZNF550, ZNF574, ZNF683, ZNF888, ZRANB3, ZYX
Column: Table_4.xlsx-CD4_Tem_vs_Tnaive_RNA-Gene_name
Caption: Tem at RNA (n=774), and at protein level (n=115; Supplementary Figures 4A, B and **Supplementary Table 4**)  Click here for additional data file

Genes (142): ACTN1, ADSL, AHNAK, ANXA4, APEX1, APOBEC3D, APOBEC3G, ARHGEF12, BAZ1A, CALR, CAMSAP2, CDC42BPB, CDKN2A, CHD7, CKAP4, CLASRP, CMSS1, COASY, CTNNA1, CYFIP1, DAPK2, DBN1, DDX31, DDX3Y, DNAJC1, DUS1L, EEF1B2, EEF1G, EEF2, EFHD2, EHD3, EIF1AY, EIF3H, EIF3L, EIF4EBP3, ERMP1, ERN1, FAM120C, FASTKD4, FHIT, FLNA, FRMPD3, HSPA6, HSPA8, IARS1, KIF2A, KPNB1, LDHB, LGALS1, LMNA, LMO7, LSM14B, LUC7L3, LYAR, MORC2, MSL3, NACA, NHERF1, NPM1, NUAK1, NUGGC, NUP50, PABPC1, PACS1, PARP8, PATL2, PCNT, PIEZO1, PLEKHA5, PLIN3, POLR1D, PTK2, PTPN12, R3HDM4, RACK1, RBM11, RBM44, RPL10, RPL10A, RPL11, RPL12, RPL13, RPL14, RPL18, RPL18A, RPL19, RPL22, RPL23, RPL24, RPL29, RPL3, RPL30, RPL31, RPL32, RPL34, RPL35A, RPL36, RPL36A, RPL36A-HNRNPH2, RPL37, RPL38, RPL39, RPL4, RPL5, RPL6, RPL7, RPLP2, RPS12, RPS13, RPS14, RPS15A, RPS17, RPS23, RPS25, RPS28, RPS3A, RPS4X, RPS4Y1, RPS5, RPS6, RPS8, RPS9, RSL1D1, S100A4, SARDH, SBNO2, SIN3A, SMARCC1, ST13, STARD9, TBCD, TNS1, TPT1, TRMT5, UBA52, VCL, YBX1, ZBTB49, ZCCHC14, ZEB2, ZNF600, ZNF683
Column: Table_4.xlsx-CD4_Tem_vs_Tcm_RNA-Gene_name
Caption: Tem at RNA (n=774), and at protein level (n=115; Supplementary Figures 4A, B and **Supplementary Table 4**)  Click here for additional data file

Genes (115): ACLY, ACTN1, ADD1, ADNP, ANXA1, ANXA2, ANXA4, ANXA5, APOBEC3C, APOBEC3G, ARL3, ATXN1, BMS1, BRPF1, CAPG, CAPN2, CCDC9, CGAS, CHD3, CHD9, CHTOP, CKAP4, CLIC1, CLUH, CMSS1, CORO1C, CSRP1, DPP3, DPYSL2, ECPAS, EFHD2, EHD3, EHD4, EPS15, EZR, FAM120C, FAM50A, FASN, FLNA, FYCO1, GCLM, GLRX3, GPHN, HELZ2, HEXIM1, HMGB3, HNRNPLL, HYOU1, IDH1, IFI16, IGF2BP2, IQGAP2, IREB2, ISG20, KIF13B, KMT2A, LAP3, LGALS1, LGALS3, LMNA, LMNB2, MBD3, MDN1, MECP2, MPRIP, MTO1, NHP2, NOC2L, NOP14, NOSIP, NRDC, OASL, OFD1, P4HB, PAIP2, PDIA6, PIEZO1, POLR1G, POP4, PPIB, PSIP1, PURB, PYM1, RAB30, RAB34, RAB37, RBBP4, RSF1, S100A4, S100A8, SNTB2, SPPL2B, SRP14, SUMO2, SVIL, SYNE2, SYNJ1, TAGLN2, TENT4B, TFAM, TFRC, TMT1A, TOR4A, TUBA1C, TXN, TXNDC5, UTP14A, UTP18, VCL, VDAC1, WDR36, YRDC, YWHAH, YWHAQ, ZMYM4
Column: Table_4.xlsx-CD4_T_cell_subsets_protein-protein_ID
Caption: Tem at RNA (n=774), and at protein level (n=115; Supplementary Figures 4A, B and **Supplementary Table 4**)  Click here for additional data file

Genes (58): ACLY, ACTN1, ANXA1, ANXA2, ANXA4, ANXA5, APOBEC3G, ARL3, ATXN1, CAPG, CAPN2, CGAS, CHD9, CLIC1, CSRP1, DPP3, DPYSL2, EHD4, EPS15, FAM120C, FAM50A, FASN, FLNA, GCLM, GPHN, HMGB3, HNRNPLL, HYOU1, IDH1, IFI16, IGF2BP2, IQGAP2, ISG20, LAP3, LGALS1, LGALS3, LMNA, MBD3, MPRIP, NRDC, OASL, PDIA6, PIEZO1, PPIB, PYM1, RAB30, RAB34, RBBP4, S100A4, SPPL2B, SUMO2, SYNE2, SYNJ1, TAGLN2, TUBA1C, VCL, VDAC1, YWHAH
Column: Table_4.xlsx-CD4_Tnaive_vs_Tcm_protein-protein_ID
Caption: Tem at RNA (n=774), and at protein level (n=115; Supplementary Figures 4A, B and **Supplementary Table 4**)  Click here for additional data file

Genes (94): ACLY, ACTN1, ADD1, ADNP, ANXA1, ANXA2, ANXA4, ANXA5, APOBEC3C, APOBEC3G, ARL3, ATXN1, BMS1, BRPF1, CAPG, CAPN2, CCDC9, CGAS, CHD3, CHTOP, CLIC1, CMSS1, CORO1C, CSRP1, DPYSL2, ECPAS, EFHD2, EHD3, EHD4, EPS15, EZR, FLNA, FYCO1, GCLM, GLRX3, GPHN, HELZ2, HEXIM1, HMGB3, HNRNPLL, HYOU1, IDH1, IQGAP2, ISG20, KMT2A, LAP3, LGALS1, LGALS3, LMNA, LMNB2, MBD3, MDN1, MECP2, MPRIP, NHP2, NOC2L, NOP14, NOSIP, NRDC, OASL, OFD1, P4HB, PDIA6, PIEZO1, POLR1G, PPIB, PSIP1, PURB, PYM1, RAB30, RSF1, S100A4, SNTB2, SPPL2B, SRP14, SVIL, SYNE2, TAGLN2, TENT4B, TFAM, TFRC, TMT1A, TOR4A, TUBA1C, TXN, TXNDC5, UTP14A, UTP18, VCL, VDAC1, WDR36, YWHAH, YWHAQ, ZMYM4
Column: Table_4.xlsx-CD4_Tnaive_vs_Tem_protein-protein_ID
Caption: Tem at RNA (n=774), and at protein level (n=115; Supplementary Figures 4A, B and **Supplementary Table 4**)  Click here for additional data file

Genes (30): APOBEC3C, APOBEC3G, BMS1, CCDC9, CKAP4, CLIC1, CLUH, CMSS1, CORO1C, EFHD2, FYCO1, HELZ2, IREB2, KIF13B, LGALS1, LGALS3, LMNA, MDN1, MTO1, PAIP2, POP4, RAB37, RSF1, S100A8, SYNJ1, TMT1A, TOR4A, WDR36, YRDC, ZMYM4
Column: Table_4.xlsx-CD4_Tcm_vs_Tem_protein-protein_ID
Caption: Tem at RNA (n=774), and at protein level (n=115; Supplementary Figures 4A, B and **Supplementary Table 4**)  Click here for additional data file

Genes (52): ACTR3, ANXA1, ANXA2, APOBEC3C, APOBEC3G, CALR, CFL1, CLIC1, CNN2, EEF1G, EFHD2, FLNA, IFI16, IQGAP1, LCP1, LDHB, LGALS1, LIMS1, MSN, MYL6, NHERF1, OASL, PAIP2, PALLD, PATL2, PFN1, PPP1CA, PXN, RAP1GAP2, RPL10, RPL13, RPL13A, RPL23A, RPL4, RPL5, RPLP0, RPLP2, RPS12, RPS2, S100A4, SRSF9, SUB1, TBC1D4, TLN1, TPT1, TSEN54, TUBB, VCL, YWHAQ, ZEB2, ZNF600, ZNF683
Column: Table_6.xlsx-CD8_cytotoxic_high_vs_low-ID
Caption: expressed in CD8+ T cells with a high cytotoxic score ( Figure 6D and **Supplementary Table 6**)  Click here for additional data file

Genes (128): ACTN1, ANK3, ANXA4, APOBEC3C, APOBEC3G, ARL5A, CAP1, CAPG, CFL1, CLIC1, CORO1B, DAXX, EEF1B2, EEF1G, EEF2, EFHD2, FAU, FHIT, FLNA, FNDC3B, GIMAP1-GIMAP5, GIMAP5, HINT1, HSP90B1, IDH2, IQGAP1, JAKMIP1, LCP1, LDHB, LGALS1, LIMS1, LYAR, MSN, NHERF1, NOSIP, NPM1, OASL, PABPC1, PALLD, PATL2, PCNT, PLCG1, PLOD1, PPP1CA, PRMT2, PTPRJ, PXN, RAB37, RAB3GAP1, RACK1, RAP1GAP2, RNASET2, RPL10, RPL10A, RPL11, RPL12, RPL13, RPL13A, RPL14, RPL17, RPL18, RPL19, RPL22, RPL23, RPL26, RPL27, RPL27A, RPL28, RPL29, RPL3, RPL30, RPL31, RPL32, RPL34, RPL35, RPL35A, RPL36, RPL37, RPL37A, RPL38, RPL4, RPL5, RPL7A, RPL8, RPLP0, RPLP1, RPLP2, RPS10, RPS10-NUDT3, RPS11, RPS12, RPS13, RPS14, RPS15A, RPS16, RPS18, RPS19, RPS20, RPS21, RPS23, RPS24, RPS25, RPS27, RPS27A, RPS29, RPS3, RPS4X, RPS5, RPS6, RPS8, RPS9, S100A4, SMCHD1, SYNE1, SYNE2, TAB2, TBC1D4, TLN1, TPT1, TSEN54, TTN, UBA52, VCL, YWHAQ, ZC3H12D, ZEB2, ZNF600, ZNF683
Column: Table_6.xlsx-CD4_cytotoxic_high_vs_low-ID
Caption: expressed in CD8+ T cells with a high cytotoxic score ( Figure 6D and **Supplementary Table 6**)  Click here for additional data file

Paper: PMC8635512 (part 2 of 5)
